Source: Rummagene, which extracts columns of genes from supplementary tables. Genes are given as human symbols even where the study used another organism, and not in the table's order.

Genes (13): VEGFA, ZNF423, MYF5, KDR, HIF1A, MYOG, EGF, FABP4, GAPDH, PAX7, FLT1, MYOD1, FGF2
Column: main.nxml--Genes
Caption: and Schmittgen, 2001, while the gene primer sequences designed with Primer-BLAST are provided in **Table 2**  A list of primer sequences for quantitative real-time PCRMYODMYF5MYOGPAX7VEGFAHIF1AEGFFGF2VEGFR1VEGFR2FABP4CEBPαCEBPβZNF423PDGFRαPPARγGAPDH

Paper: PMC9841233
